Paper: PMC5021543
Gene lists read by software from the paper's tables and supplementary files (Rummagene). Names were converted to human gene symbols, whatever the organism studied; row order is not kept.

Column: v1.xml-Table_4-Gene_Symbol
Genes (18): AIM2, EPSTI1, IDO1, SAMD9L, RRM2, ANKRD22, TGM2, CXCL10, DMXL2, MARCO, GBP1, CD274, NCKAP1L, GBP4, PARP14, GBP5, STAT1, SLC8A1
